Source: Rummagene, which extracts columns of genes from supplementary tables. Genes are given as human symbols even where the study used another organism, and not in the table's order.

Genes (9): CALCA, ASIC4, MMP3, PPARG, RPS18, ACAN, IL6, ADAMTS4, MMP1
Column: JSP2-8-e70077.nxml-TABLE_2-Gene

Paper: PMC12086804
